Paper: PMC10806268 (part 137 of 167)
Source: Rummagene, which extracts columns of genes from supplementary tables. Genes are given as human symbols even where the study used another organism, and not in the table's order.

Column: mmc5.xlsx-h_all_v2022_1_Hs_symbols-Unnamed_726
Genes (227): ABCC8, ABCD4, ABTB1, ACSM5, ADTRP, AJUBA, AKAP17A, AKR1B15, ALKAL1, ANO10, AOAH, APOC4, APOD, ARF1, ARHGAP1, ARL6, ATP2C2, ATP5IF1, ATP6V1G2, BCL6, BCR, BDNF, C1QTNF12, C1S, CAPN8, CASP4, CAV1, CCL15, CCL19, CCL3L3, CCNF, CD74, CGNL1, CLEC3B, CLSPN, CORO1B, CXCR4, DLL4, DYNLL1, EEF2, ELP2, ENTPD3, EXOSC10, FASTKD5, FEV, FURIN, FZD5, GEN1, GHRL, GIMAP5, GPCPD1, GPR149, GTPBP1, H3C15, H4C3, HAUS2, HEG1, HERC5, HOXC4, IGBP1, IKBKG, IL13, IL18, IL9, IMMP2L, IMPACT, IRF2, IRS1, IRS2, ITGB8, ITPR2, KCNA6, KCNB1, KCNG4, KCNJ11, KCNN4, KIAA0586, KMT2E, KRT17, KRTAP5-2, LCE3B, LLGL1, LRP1, LYN, MAP3K4, MAP4, MAPK7, MARK3, MARVELD3, MAS1, MPL, MPV17L2, MRPL40, MSRA, MT-ATP8, MVK, MYH10, MYO5A, NCK2, NCOA4, NDUFS3, NEUROG1, NEXN, NF1, NFIC, NOL3, NOTCH1, NPLOC4, NPY2R, NR2C2, NR2F2, NSUN2, NSUN5, OR2B8, OR2W3, OR4F6, PCCA, PCSK1, PDCD6IP, PECAM1, PELI2, PHIP, PIGK, PIN1, PINX1, PIP4P1, PITPNA, PJA2, PKD1, PKIB, PLN, PODXL, POLR2D, POR, PPBP, PPP2R1A, PPP2R5D, PPP3CA, PRR7, PSEN2, PTPRC, PTPRS, RAC2, RAG2, RAP2B, RARA, RBM10, RBM15, RBP1, RDX, RERE, RHOA, RITA1, RMI1, RNF207, ROCK1, ROCK2, RPS18, RRAGA, RRM2, RTN4IP1, S100A7, S1PR2, SCN1B, SDCBP, SDK2, SELENOF, SH3BGRL, SHH, SIRT6, SKAP1, SKP2, SLC26A5, SLC35C1, SLC6A12, SLC6A20, SLC6A9, SMIM22, SMPD3, SOCS5, SOX10, SPINK1, SPN, SPRED3, SRC, SRD5A1, SRPK1, ST3GAL1, ST3GAL4, STARD5, STING1, STMND1, SYK, TACR3, TAF5, TCF3, TELO2, TENM2, TERT, TJP2, TLR4, TMEM109, TMEM119, TMF1, TRIM27, TRIM5, TTLL7, TUBB2A, TUT7, TYRO3, UBB, UBE2D3, UBE2L3, UNC93B1, VASH2, VEGFA, VPS33A, VWC2, XRCC5, ZCCHC17, ZCCHC9, ZFAND2A, ZFP36L1, ZMAT5, ZNF593, ZNF790, ZSCAN32

Column: mmc5.xlsx-h_all_v2022_1_Hs_symbols-Unnamed_727
Genes (227): ABCE1, ABHD10, ABI3, ACTR3C, ADAM17, AIM2, AQP1, AR, ARID1A, ARID1B, ARL3, ASIC3, ASXL2, ATP5MK, BOC, BRCA1, BTG1, C2, CACNG7, CASK, CBX4, CCDC88A, CCL16, CCL2, CD247, CD46, CD79A, CDC6, CDCA8, CEMIP, CLIC5, CPTP, CST7, CTTNBP2, CUEDC2, CWF19L1, DCAF11, DIXDC1, DLL4, DSCAML1, DUSP16, EIF3H, ENPP5, F8A1, FABP4, FBH1, FEZF2, FN3KRP, FOXK2, FRMD5, FTMT, FZD3, GJC2, GK3, GOLGA8O, GTPBP1, H3C7, H4C8, HAP1, HES5, HLCS, HMCN1, HOXC5, IARS2, IFNAR1, IGF1, IL11, IRF3, ISL2, JAK1, JAK2, KCNK3, KCNQ1, KIDINS220, KRT1, KRT38, KRT79, KRTAP5-6, LAMA2, LAPTM4B, LASP1, LCE3C, LHFPL3, LMBR1L, LPIN2, LRP2, LRRC8D, MAP1LC3B, MAP3K5, MAP4K4, MAP6, MARCHF7, MEPCE, MKS1, MMRN2, MRPL38, MT-CO1, MT3, MYDGF, MYH11, MYLK4, MYO5B, NAGA, NANOGP8, NCMAP, NDFIP1, NDUFS7, NEDD4, NF1, NF2, NFIL3, NMD3, NOD2, NOTCH2, NOX4, NUP43, ONECUT2, OPRM1, OR2T8, OR4F15, PAFAH1B1, PCCB, PCGF6, PDGFB, PEX2, PFN1, PGAM4, PIF1, PIN4, PKD2, PLCB2, PLEKHM3, PLRG1, POLA1, POU4F1, PPP1CA, PRAM1, PRKDC, PRPS1, PRRX1, PSMA5, PTPA, PTPRN, PTX3, RAC3, RARB, RBM39, RBM43, RENBP, RET, RETN, RGN, RGS2, RHEX, RING1, RNLS, RPL10, RPS19, RPUSD4, RRAS, RUNX3, S100A11, S100A8, SAPCD2, SCG2, SCN5A, SCOC, SEC16A, SERP2, SERPINF1, SHMT2, SIRT6, SLC25A23, SLC38A2, SLC6A11, SLC6A13, SLC6A14, SLC6A17, SMO, SNAP29, SOHLH2, SORT1, SPIRE2, SPP1, SRD5A2, SRGAP2C, SRI, SRPK2, STAT5B, STX4, TAF6, TAF7, TBC1D3B, TELO2, TENT5C, TFAP4, TGFB2, TMOD1, TMSB4X, TNFAIP6, TNFRSF9, TOLLIP, TOMM20, TRAF6, TRIM36, TRIM44, TRPM4, UBB, UBE2B, UBE2L3, UBE2Z, UBE3A, UCN, USP17L3, USP27X, VAMP2, VEGFC, VSX2, VWC2L, XPNPEP3, YOD1, YWHAE, ZDHHC2, ZFYVE19, ZNF282, ZNF598, ZNF808

Column: mmc5.xlsx-h_all_v2022_1_Hs_symbols-Unnamed_728
Genes (232): ABCB5, ACBD6, ACLY, ACP4, ACTA2, ACTB, ACVR1, ADAMTS3, ADORA2B, AIFM2, AJUBA, AMIGO1, ANKHD1, APOE, APP, ATAD2, ATG101, ATP9B, ATXN7, AZIN1, B3GNT5, BCL11B, BST2, C3, CALM3, CCDC134, CCDC137, CCL17, CCL20, CCNB3, CD300A, CD4, CD74, CD79B, CDC25C, CEACAM1, CEMIP, CEP170, CHRD, CLIC5, CTNNBL1, CUEDC2, CUL3, DCAF6, EEA1, EGLN1, EIF2AK3, ELOVL5, ENTPD5, EOMES, F2RL3, FADS2, FBXO31, FBXW4, FIZ1, FMN2, FXYD1, GAR1, GRIP2, H3C10, H4C2, HDAC7, HHAT, HMGCL, HOXC6, ID1, IFNAR2, IGF1R, IL10, IL12A, IL17A, ILF2, INCA1, INPP5K, IRF4, ITGA1, ITPRIP, JAK2, JUN, KCNA7, KCNB2, KCNJ2, KCNMB1, KCNQ2, KIRREL1, KLF5, KLHL21, KLHL24, KLHL31, KRT37, KRTAP5-7, L3MBTL3, LAGE3, LAMA2, LAMA4, LAMTOR4, LCK, LMX1A, LRP2, LRP4, LRRC24, LRTM2, MAP2K4, MAPKAPK5, MAPT, MARCHF2, MED31, MED9, MELTF, MFSD2B, MIB1, MIS18A, MRGBP, MRPL36, MT-ATP6, MT-CO2, MTA3, MTMR6, MYLK, MYO6, MYOM2, NEUROD1, NEUROG2, NFATC2, NFATC4, NFIX, NGF, NIBAN2, NPC1, NPY5R, OR2T3, OR7G2, OTX2, OXSM, PAFAH2, PCDH20, PDGFC, PDZD11, PEX5, PGM5, PI4K2A, PKD2, PKHD1, PLA2G3, PLA2G6, PLXNA3, PMAIP1, POLR2A, POU4F2, PPFIA1, PPP1R15B, PPP2CA, PPP2R5E, PPT1, PRDX6, PRKAG1, PRKG1, PRKRA, PRPS2, PSMB3, PSMB8, PTAFR, PTPRN2, PTTG1IP, PYGB, RARA, RARG, RBM44, RESP18, RET, RIT2, RNF26, ROBO1, RPS20, RPS3A, RREB1, S100A9, SCT, SEMA3E, SEMA4C, SHOX2, SIDT2, SKIC8, SLC39A7, SLC4A4, SLC6A12, SLC8A1, SLC8A2, SMARCC1, SMCP, SMPD3, SPSB3, SRC, SRF, SRPK1, SSTR1, STAC, STAT6, SUMO1, SUPT7L, SYCP1, SYNJ2BP, TACSTD2, TAF7, TAT, TBC1D3C, TCF7L2, TEAD1, TESC, TFDP1, TGFB3, TICAM2, TMEM38B, TMX3, TNF, TNFRSF1B, TRIM21, TRO, TUBG1, UBE3A, UCN, UCP2, USP5, VAMP7, VCPIP1, VLDLR, VMP1, WFIKKN1, YRDC, YTHDF1, ZNF770, ZNF888

Column: mmc5.xlsx-h_all_v2022_1_Hs_symbols-Unnamed_729
Genes (232): AASDHPPT, ABCB4, ACTL6A, ADAM17, AJUBA, AKIRIN2, ANAPC1, ANXA9, ARF1, ASCC1, ATP2B1, ATP5PO, AURKAIP1, AURKB, AVPR2, AXL, BAX, BCL6, C3, CADPS2, CALR, CARMIL1, CAV1, CAV2, CBFB, CCL18, CCL21, CCL3L3, CCNG1, CD81, CDC20, CDK10, CDK16, CEP19, CNNM2, COLEC12, COP1, CSGALNACT2, CUL5, CYP7B1, DDRGK1, DHX58, DTNBP1, EGLN1, EHMT2, EIF4G3, ENC1, ENTPD4, EPCAM, ERMARD, FAM111A, FBXO32, FEZF2, FGF19, FRRS1, FXYD3, FZD7, GAREM1, GAS7, GDF15, GEN1, GGNBP2, GHDC, GOLGA8H, GPIHBP1, GPX1, H3C2, HECW2, HMGCR, HOXC8, ID2, IDO1, IFNGR1, IGFBP4, IK, IL12B, IL33, ILF3, IMP3, IRF5, IRF8, ITGA2, JAK3, JUP, KCNA10, KCNJ10, KCNN1, KCNQ3, KIF2B, KITLG, KRT36, KRT8, KRTAP5-11, LACRT, LAMB1, LAPTM4B, LCN2, LILRA5, LRP4, LRPAP1, LRRD1, LRRK1, MAGI2, MAP2K1, MAP3K13, MARK1, MDFI, MIGA2, MINK1, MRPL34, MT-ATP8, MT-CO3, MTMR7, MUSTN1, MVP, MYO1A, MYO7A, NBAS, NDUFAB1, NEUROD6, NF1, NFATC3, NFE2L2, NFKB1, NKX3-1, NOX5, NR1H2, NRARP, NRBP2, NRCAM, NTN4, OR10R2, OR5T3, OR7G3, ORAI3, OXT, PCNA, PCYT2, PHACTR4, PHOX2A, PIH1D1, PIPOX, PKHD1, PLCG1, PNOC, PNPLA8, POLE3, POLR2E, POU5F1, PPAN, PPP6R3, PRLR, PRMT7, PRPSAP1, PTDSS1, PTEN, PTK7, PYGL, RARB, RASAL3, RASIP1, RBM27, REG4, RFWD3, RNF125, ROBO1, ROCK1, ROCK2, RPS21, RPS6, RYK, S100A12, SBF2, SCTR, SDCBP, SFTA2, SH3BGRL3, SHFL, SIX1, SIX3, SLC30A10, SLC38A7, SLC6A13, SLC8A1, SLC9A1, SLC9A4, SPDYE14, SRD5A1, SRPK2, SRY, SSTR2, STAT1, STAT2, STC1, STK11, STK26, SYK, SYT4, TAF9, TBC1D24, TBX1, TCIM, TDP2, TEC, TGFA, TGFBR1, TLN2, TMIGD1, TMPRSS9, TNFRSF1A, TNIP2, TNNT1, TRAF2, TRIM27, TRMT10C, TRPS1, TRPV4, UCHL1, UCN, UCP1, UGGT2, WARS1, WFIKKN2, WTAP, ZC3H12A, ZC3H14, ZC3H6, ZEB1, ZFP91, ZIC1, ZMAT1, ZNF761

Column: mmc5.xlsx-h_all_v2022_1_Hs_symbols-Unnamed_730
Genes (232): ACAD11, ACSM3, ACSM4, ACTB, ACTN1, ADIPOQ, ADM2, AGAP6, ANO3, AP3B2, ARID5B, ASAP3, ASPA, ASXL2, ATAD1, ATM, ATP13A3, ATP2B1, ATP6V0A1, ATP6V1B2, ATR, BAG4, BCR, BDNF, BECN1, BMI1, BMP2, BMP7, BRCA2, BRSK2, BTF3, C3AR1, CAV3, CC2D2A, CCDC39, CCDC61, CCL19, CCL22, CCNG2, CD6, CDC42BPB, CDH1, CEP55, CHRAC1, CHST12, CHTF18, CLPTM1L, CSGALNACT1, CTC1, DERL2, DUOX2, ELP1, EMILIN2, FBF1, FBXW7, FCRL6, FSHR, FZD8, GAN, GET4, GSTO1, H3C3, H4C5, HES5, HMGCS1, HOXC9, HSPA1B, IFNGR2, IGFBP6, IKBKE, IL12RB2, IL1A, ILK, ING2, INO80B, IP6K1, IRF6, ITGA2B, JUN, KCNB1, KCNJ11, KCNN2, KCNS1, KIF14, KIF20B, KRT78, LAMB2, LAMC1, LAPTM4B, LARP7, LEP, LMBRD1, LMX1B, LRP2, LRRC26, LTBP1, LTK, LXN, MADD, MAP2K2, MAP3K7, MARK3, MDK, MID1IP1, MIF, MLST8, MMGT1, MRPL32, MT-CO1, MT-CYB, MTMR4, MYLK3, MYMK, MYO1C, MYO3A, MYO7B, MYPN, NF2, NFATC4, NFIB, NFKB2, NLRC3, NODAL, NOL9, NOX5, NR1H2, NRN1, NTF3, ODAM, OR11H7, OR7A10, OXTR, PAF1, PAM, PEAR1, PENK, PHF10, PIK3R3, PINK1, PLA2G7, PLAG1, PLCG2, PLEKHA1, PLPP1, POLR2F, POU6F1, PPL, PPM1B, PPP1R1A, PRCP, PRKAA1, PRKCD, PRNP, PRPSAP2, PRSS41, PSD2, PSMA1, PSMF1, PTGER4, PTGS2, PYGL, RARG, RBMY1B, RIN3, RMND1, RNF6, ROBO2, ROCK1, RPS23, RPS6KA1, RPTOR, RUVBL1, SAA1, SBDS, SCOC, SEH1L, SEPTIN4, SEPTIN7, SHANK3, SHH, SKI, SLC12A5, SLC47A1, SLC7A1, SLC8A3, SMAD3, SOCS1, SPEM1, SRD5A2, SRR, SSTR3, ST14, STAT2, STIM1, STX4, SUMO2, SYN1, TACR1, TAF10, TBX2, TCF12, TFAP2E, TFRC, TH, THAP1, THOC1, TMEM176A, TNF, TNNT2, TP53, TRAF3, TRAK2, TRAPPC1, TRMT13, TRPM7, TSEN2, TSG101, TTF2, TTLL13, UBAP1, UBE2O, UCP2, USP14, USP21, VDAC2, VEGFC, WIF1, WNT5A, ZBTB16, ZCCHC13, ZNF470, ZNF689

Column: mmc5.xlsx-h_all_v2022_1_Hs_symbols-Unnamed_731
Genes (219): ABCC8, ADGRD2, AOC3, AP3B2, ATP6V0C, ATXN3, BAG5, BANK1, BCAN, BCAR1, BFAR, BRCA1, BRF2, BRPF1, BSPRY, CABP4, CALCA, CAPN1, CASP8, CAV1, CBFA2T3, CCL20, CCL23, CCNH, CDC25A, CDK13, CELF4, CENPQ, CEP89, CLIC5, CLSPN, CNTN2, CNTN5, CRTAM, CTDP1, CTPS2, CWF19L1, DCLK1, DCP1A, DDIT4, DGCR8, DGKZ, DLEC1, DNAH11, EXOSC3, FBXO38, FTH1, FZD9, GPR27, H1-7, H2BC12L, H4C13, HM13, HMGCS2, HOXC10, HSD17B12, HSPA1A, ID2, ID3, IL13, IL1B, IMPACT, ING1, INHBA, INS, IRF7, ITGA3, JUND, KCNC1, KCNK2, KCNK9, KCNQ1, KCNS2, KDM5A, KRT86, LAMC1, LAMP2, LAPTM5, LASP1, LETM1, LGR4, LMTK1, LRRC7, LTBR, LTF, LYN, MAGED4, MAP1LC3C, MAP2K5, MCU, MDK, MEA1, MRPL11, MRPL39, MSX2, MT-CO2, MT-ND1, MYO10, MYO1D, NEU1, NFATC1, NFIB, NFX1, NGF, NOS1, NPAS3, NRGN, NRXN1, NSDHL, NTF4, OR11H4, OR2T29, OSBPL2, P2RX7, PACC1, PDE5A, PEAK1, PF4, PIAS4, PIGM, PIP4P2, PLD1, PLP2, PNPT1, POLR2H, POMK, PPARA, PPP1CA, PPP1R9B, PPP2R3C, PPP2R5B, PRDM16, PRDX1, PRKAA1, PTK2, PTK6, RAB2A, RAB36, RARRES2, RBMY1D, RND3, RNF128, RNF4, ROBO1, ROCK1, RPL5, RPS24, RPS27A, RPS3, RPS6KA3, RPSA, RTN4RL2, S100A1, SARS1, SCRT1, SELENOK, SELENOS, SERPINB4, SFRP2, SFT2D2, SGIP1, SKIC3, SKIL, SLAMF1, SLC22A6, SLC52A2, SLC7A2, SLC9A1, SLIT1, SMAD6, SMPD3, SMURF2, SNCA, SSTR1, SSTR4, ST6GAL1, STAT5B, STRADA, STXBP1, SVBP, SVEP1, SYDE1, SYN2, SYNDIG1, TAF12, TBC1D19, TBXA2R, TCF15, TCF7, TCF7L2, TECR, TESC, TGFB1, THRA, TNNT3, TP53, TPD52L1, TRAF6, TRH, TRIM55, TRNP1, TRPV4, TTI2, TUBGCP6, UBE2D4, UCP3, UGT1A9, USP47, USP6, VEGFA, VGF, WNT1, WNT11, YBX3, YEATS4, ZDHHC7, ZFP36L1, ZNF304, ZNF749

Column: mmc5.xlsx-h_all_v2022_1_Hs_symbols-Unnamed_732
Genes (223): ACADM, ACE2, ADAMTSL4, ADAP2, AMBRA1, APP, AR, ARF4, ARRB1, ATG16L1, ATP6V1C1, AVPR2, BAG2, BDKRB2, BMAL1, BMP2, BORCS8, BRSK2, BTG1, BTK, C3, C3AR1, CACNA2D4, CACNB4, CALD1, CAMK1, CAMK2A, CAPN2, CASP9, CATSPER4, CAV2, CBLB, CCDC51, CCL21, CCL24, CCNB3, CDC25B, CEACAM1, CHMP3, CHRNA10, COX14, COX19, CTNNB1, CXCL12, CYCS, DACT1, DHTKD1, DNAJC30, ELOC, EMC3, EXO1, EXOSC1, EZR, FIG4, FOXA2, FSCN1, GAN, GDF3, GDF6, GLRA3, GNL3L, GPR148, H4C7, HEG1, HOXC11, HSPA1L, IDE, IHO1, IKBKE, IL10, IL15, ING2, INHBB, INPP5B, INPP5E, ITGA4, JUP, KCNC2, KCNQ2, KIDINS220, KRT75, LALBA, LCAT, LCK, LGALS3, LGI1, LHPP, LOXL3, LRRC8A, LRRTM1, LTF, MAGEA9B, MAP3K10, MAP3K4, MARCHF7, MAS1, MCOLN3, MECP2, MIA3, MOB1B, MRPL9, MSMO1, MT-CO3, MT-ND2, MT3, MUL1, MUS81, MUSTN1, MYLK2, MYO1E, NDEL1, NEU2, NFATC4, NFIC, NFYA, NGFR, NOS2, NRTN, NRXN2, NTRK1, OR10K2, P4HB, PF4V1, PHF10, PIH1D1, PIP4K2C, PISD, PIWIL3, PLAAT4, PLD2, PLK1, PLSCR1, POLA1, POLR2I, PPARD, PPP1R12A, PPP1R2, PPP2R1A, PPP4C, PRDM14, PRKACA, PRKX, PRMT7, PSMA6, PTCD3, PTGES, RAB11A, RAB3A, RAF1, RASSF5, RBM41, RBM4B, RBMY1E, RGS6, RHOJ, RMND1, ROBO2, RP1, RPL11, RPS25, RPS6KA1, RPS6KB1, RPS9, RUNX3, RXFP1, S100A10, SAFB2, SCGB1A1, SERPINE1, SIAH1, SKOR1, SLC66A1, SLC8A2, SLC9A2, SMAD7, SNAI2, SNRNP70, SNX4, SOCS1, SPDYE10, SREBF1, SST, SSTR2, SSTR5, ST6GALNAC1, STAT1, STMN1, STMND1, STX4, STXBP2, SVOP, SYP, SYT3, TAOK1, TAS2R16, TBXAS1, TCN2, TCP1, TGFB2, THRB, TIPE2, TP73, TPM1, TRIM11, TRIM33, TRIM63, TRPM2, TSPEAR, UNK, USP2, VAMP2, VEGFC, VPS28, VPS33A, WAC, WDR48, WDR74, WNK1, WNT10A, XRCC5, ZAN, ZNF324B, ZNF444

Column: mmc5.xlsx-h_all_v2022_1_Hs_symbols-Unnamed_733
Genes (224): ABCB4, ACBD6, ACTN2, ACY3, ADAM19, ADAM9, ADGRB1, AGTRAP, AKTIP, ARAF, AREG, ARL5C, ATCAY, ATP1A1, ATP6V1E1, AVP, BAZ1B, BDKRB2, BECN1, BLID, BLK, BLM, BMAL1, BMP4, BNIP3, BST1, BTK, BTN1A1, C4A, CAMK2N1, CASP3, CAV3, CCDC40, CCL1, CCL22, CCL25, CD44, CDC25C, CLIC5, CLIP1, CNOT12, CRIPTO, CSNK2B, CXCL10, DACT1, DCSTAMP, DNAJA4, DTL, EIF4H, ELOB, ELOVL4, EP400, EXOSC4, EZR, FAAP100, FADD, FIGNL1, FZD5, GALNT10, GDF6, GNA14, GPR149, H3Y2, H4C14, HES5, HNF4A, HOXC12, ID4, IER2, IL18, INCENP, INHBA, ISL1, ITGA5, KCNC3, KCNQ1, KCNQ3, KCNS3, KDM2B, KIT, KLK3, KRT6C, LBP, LCAT, LDHC, LEP, LHCGR, LIME1, LMO4, LPGAT1, LRRCC1, LRRTM3, LYN, MAD2L1, MAG, MAP3K11, MAPKAPK2, MAVS, MCPH1, MEF2A, MEN1, METTL3, MRPL1, MRPL20, MRPS22, MT-CYB, MT-ND3, MYB, MYO15A, MYO5A, NACA, NBAS, NDUFA13, NEK11, NEK5, NFE2L2, NFIL3, NFYB, NHLH2, NLRX1, NOG, NOS3, NPLOC4, NRSN2, NSF, NTRK2, NUB1, NUPR2, OR10K1, OTOF, PA2G4, PANK2, PBRM1, PDE2A, PDE5A, PI4KA, PID1, PINK1, PLTP, POLA1, POLR2K, POLR2M, PPARG, PPIP5K1, PPP3CA, PPP3R1, PRKAA2, PRL, PSEN1, PSENEN, RAB15, RAB3B, RAP1GDS1, RBBP6, RBMY1J, RBP4, RBPJ, RGN, RILP, RMND5B, ROCK1, RPL15, RPS26, RPS3, RPS6KA3, S100A14, S1PR1, SARS1, SCD, SCPEP1, SELENOS, SEPTIN5, SERPINA6, SERPINB2, SHROOM3, SLC22A8, SLC25A22, SLC26A5, SLC8A1, SLC9A3, SNAI1, SNTA1, SNX27, SORBS2, SOX18, SPRTN, SST, SSTR3, ST8SIA1, STAB2, STAT3, STRIP1, STXBP1, SUSD4, SYT1, TAS2R5, TCF21, TCN1, TGFBR1, TGS1, TIAL1, TMBIM6, TMED5, TP53I3, TPD52L1, TPR, TRAF2, TRIM8, TTR, UBB, UGCG, USE1, USP10, VIP, VWC2L, WDR33, WDR5B, WDR83, WNT10B, YWHAG, ZDHHC16, ZNF331, ZNF335, ZNF705D

Column: mmc5.xlsx-h_all_v2022_1_Hs_symbols-Unnamed_734
Genes (219): AKT1S1, ALOXE3, AMACR, APPL2, ARF3, ARHGAP4, ARL3, ASB2, ASIC2, ATP1B2, ATP6V0D1, ATP7A, AVP, AZU1, BCL2, BDNF, BECN1, BRS3, BTK, C4B, C5AR1, CABS1, CAMK2A, CAMSAP3, CCL2, CCL23, CCL26, CD200R1L, CD44, CDC23, CDC27, CEACAM1, CEP295, CFAP96, CLIP1, CNOT11, COX5A, COXFA4L3, CXCL10, DCAKD, DENND4C, DMRTA2, DOCK7, EIF5B, ELL3, FEZF1, FGF19, FOXK2, FZR1, GDAP1, GFM1, H2AB3, H6PD, HECW2, HES6, HOOK3, HOXC13, HYAL3, IDH3G, IFT57, IGF1R, IGL, ING1, ING3, INS, IQGAP1, IRS2, ITCH, ITGA7, ITGB1BP1, ITIH1, JAK2, KCNA5, KCNC4, KEL, KIF16B, KIF5A, KIFC3, KMT2A, KPNB1, KRT4, LCAT, LCK, LETM1, LGALS4, LYN, MBP, MCM10, MED1, MET, METTL13, MFGE8, MSN, MT-ND4, MYC, MYO5B, NCBP1, NFE2L1, NFIX, NFKBIA, NFYC, NIPAL2, NPM1, NTF3, NTRK3, NUDT1, ONECUT1, OR6Y1, PABPC4, PAFAH1B1, PAFAH1B2, PAK1, PBLD, PCDH15, PCOLCE, PHEX, PIK3CA, PINK1, PIP5K1A, PLEK, POLN, POLR1D, POLR2L, PPP1R11, PPP1R7, PPP3CB, PPP3R2, PROX1, PSENEN, PSRC1, PUM1, PUS7, RAB3IL1, RAB7A, RASAL3, RHBDF2, RHPN2, RLN3, RNF14, RNF31, RPL24, RPS27, RPS6KA5, RPS7, RPTOR, RRAGC, RREB1, RSU1, RTN4R, SAMD4B, SEMA5B, SEPTIN4, SH2D1A, SIAH2, SLC35B3, SLC41A3, SLC4A1, SLC8A3, SLC9A5, SMAD4, SMYD3, SNCA, SNTB1, SNX1, SOAT2, SORT1, SP5, SPG11, SPHK2, SRGN, SSTR1, ST14, STAB2, STIM1, STXBP3, STYXL2, SYAP1, SYT4, TBC1D22B, TCN2, TERF1, TERT, TFF2, TGFBR2, TIGAR, TIMP4, TM4SF5, TNFSF11, TNFSF14, TPR, TRAF6, TRAPPC4, TRIM51, TRPV1, TRPV4, TSG101, TSPYL2, TWIST1, UBE2B, ULK2, UNC93B1, UNCX, URM1, USF1, USP17L2, USP28, USP8, VAMP7, VASH2, VIP, VTCN1, WNT11, WNT3, XAB2, YIPF5, ZC3H12A, ZC3H15, ZFP36, ZNF19

Column: mmc5.xlsx-h_all_v2022_1_Hs_symbols-Unnamed_735
Genes (220): ABCG4, ABHD6, ACYP1, AGPAT3, AHI1, AKIRIN2, ALOXE3, ANKRD16, ARF4, ARLN, ARRB2, ASTL, ATRAID, BATF3, BMI1, BMP5, BNIP3L, BST2, BUB1B, C4BPA, CAVIN2, CBL, CBLB, CCL2, CCL24, CCL27, CCL3, CDC42, CEP63, CLIP1, COQ8B, CYP26B1, DCAF1, DCTN1, DDR2, DECR2, DEFA1B, DEGS1, DERL2, DHX34, DIXDC1, DRC2, EED, EGLN1, EPB41L5, FAM20A, FAS, FBXO38, FEZ1, FNIP1, FSCN1, FXYD1, FXYD4, GAR1, GNPAT, GPHRA, GPR65, GSDMD, HMX3, HNMT, HOMER3, HOXD1, IGF2R, IGLL1, IL20, IL38, ILF3, ING2, INPP5D, INS, ITGA9, ITIH2, JUN, KCNB1, KCND1, KIF26B, KIF5B, KIT, KITLG, KNDC1, KPNA2, KRT74, LAMTOR3, LCN1, LDLR, LEP, LHCGR, LMOD2, LRP1, MAD1L1, MAP1S, MAPKAPK5, MARVELD1, MCAM, MCOLN1, MEF2C, MEX3D, MID1, MIS12, MRPS21, MT-ND4L, MTHFD1, MUC21, MYCL, MYD88, MYO6, NAA15, NAGK, NDEL1, NDUFAF1, NEDD4, NEUROD6, NFKB1, NFKBIL1, NHLH1, NKIRAS2, NKX2-2, NLRX1, NOP10, NPPA, NR1H4, NRP1, NTF4, NUMBL, OBSCN, OR6K3, OTUB1, PAQR9, PDE4B, PHAF1, PIK3C2A, PIK3R1, PIWIL1, PIWIL2, PKIB, PLA2G3, PODXL, POU1F1, PPP1R8, PPP3CC, PPP3R1, PRAMEF1, PRAMEF12, PRDX2, PRDX6, PRG2, PRKD1, PSEN1, PTK6, PTPN3, PXYLP1, RAB13, RAB1B, RAB4A, RBM4, RBP1, RELA, RETREG1, RGN, RIPK2, RMND5A, RNF111, RPS27A, RREB1, RSPO2, RTN2, RTN4IP1, SCP2, SCT, SIX1, SLC11A1, SLC1A1, SLC25A38, SLC39A13, SLC39A4, SLC9A1, SLFN14, SMOC2, SNTB2, SORT1, SSTR2, STARD3NL, STAT5B, STK3, SUFU, SYT5, TACO1, TACR2, TAF9B, TBC1D2, TERT, TESK1, TEX2, TFRC, TGFBR3, TICRR, TMBIM6, TMC5, TMEM165, TNFSF9, TRIM7, TRPC5, TRPV1, TSPAN8, TTK, TTN, TTYH2, TXN, UCHL1, UTP3, VGF, VPS35, VPS52, VSNL1, WIPF2, WNT16, WT1, XCL2, ZNF16, ZNF662

Column: mmc5.xlsx-h_all_v2022_1_Hs_symbols-Unnamed_736
Genes (218): ADAM15, ADAM22, AGPAT4, AHI1, AQR, ARL4D, ARMCX6, ASIC2, ATP2B2, ATP5PO, ATRN, ATRX, ATXN3, BAD, BATF3, BCAP29, BCAS3, BDNF, BHMT, BID, BLM, BMP2, BTNL8, C1GALT1, C4BPB, CARD9, CASP8, CATSPER4, CBLB, CCDC88A, CCL28, CCL3, CCL4, CCL5, CD46, CD63, CD9, CDC14B, CDK5R1, CDK5RAP3, CLTCL1, CNOT12, CORO6, CPEB4, DDX49, DENR, DHX34, DST, EDEM2, F8A2, FBXL17, FHDC1, G6PC3, GALNT2, GFRA4, GP6, GSDMD, H1-7, HMCN1, HOMER1, HOXD3, IFNAR1, IKBKB, ILK, INHA, INSL3, INSR, ITGAD, ITIH3, JUNB, KCNC2, KCND2, KCNK6, KISS1, KMO, KNSTRN, KRAS, KRT72, LARP1B, LAT2, LCN2, LDLR, LEP, LFNG, LGALS7B, LIN28B, LRP2, MAML3, MAP3K12, MARCHF7, MEFV, MLH1, MMP9, MT-ND5, MTA1, MTIF2, MYH6, MYLK, MYO1B, MYO7A, NABP2, NAT10, NFX1, NGFR, NHLH2, NKX6-1, NPC1, NTF3, NUDT2, NUMA1, OAZ3, OR10J4, PAIP2B, PAK2, PALM3, PANK2, PCBP4, PDE5A, PDGFD, PDIA4, PDRG1, PHF20L1, PHF5A, PIK3CA, PIK3R2, PIP4K2B, PIWIL2, PLA2G4B, POLB, POU2F1, PPM1F, PPP1R10, PPP3R1, PRAMEF2, PRKAA1, PRKCQ, PRKDC, PSEN1, PSMB10, PTK7, PTPN6, RAB20, RAB31, RAB44, RAB5A, RAB6B, RASAL1, RASD1, RBM4, RBP2, RETREG1, RFNG, RHOG, RNASE7, RNF170, RNMT, RPS28, RXFP1, RYK, RYR1, S100A8, SDCBP, SEMA3F, SERPINE1, SFTPA2, SKI, SLC12A1, SLC1A2, SLC6A18, SLC8A3, SLC9A2, SLK, SMAD6, SORL1, SOX6, SPOP, SSTR3, STAU1, STK4, SYK, SYNJ1, TACR1, TACR2, TAOK1, TESC, TESK1, TF, TFAP4, TFE3, TGFBR1, THBS1, THBS3, THOC1, TMC7, TMED7, TMEM38B, TMF1, TMIGD3, TNFRSF14, TNPO1, TRIM68, TRIP4, TRPV1, TTK, TTN, UBE2D1, UCHL5, UPF1, USP53, UVRAG, VAMP2, VIPAS39, VMP1, VSNL1, WNT2, YY1, ZDHHC21, ZFP14

Column: mmc5.xlsx-h_all_v2022_1_Hs_symbols-Unnamed_737
Genes (220): ABI3, ACTN3, ADAM12, ADAM17, ADAM9, ALG1, ALS2, APH1A, APOF, AQR, ARF1, ARF6, ARLN, ATP7A, B4GALT6, BCAS3, BCOR, BDNF, BMP2, BMP4, BMP6, BSG, C5, CAMK2B, CAMLG, CCL19, CCL25, CCL3, CCL5, CCL7, CCNK, CCSER2, CDC14A, CRLF2, DDR1, DDX56, DOC2B, EIF3E, EMC9, EXOSC4, F8A3, FEZF1, GNPTAB, GOLGA8Q, GPRC5C, HACD4, HAVCR2, HCN1, HOXD4, HTD2, HYAL2, IFNAR2, IGSF9, IL1A, IL20, INCENP, INHBA, IPO5, ITGAE, ITIH4, JUND, KCNE1, KCNIP4, KCNT2, KIF13A, KIF5A, KIRREL3, KIT, KLHL15, KRT12, KRT83, KRTAP3-1, LARP1B, LATS1, LDLR, LEPR, LEUTX, LFNG, LGALS1, LRP2, LRP4, LSM7, M6PR, MAGEF1, MAP3K19, MAP3K4, MARK4, MDK, MED29, MICAL2, MIEF1, MKLN1, MMP14, MMP2, MORN2, MRPL44, MRPL47, MT-ND1, MT-ND6, MT1H, MT3, MTMR3, MYO1C, MYO7B, MYOD1, NKX2-2, NKX3-1, NLE1, NOTCH1, NR2F2, NR4A2, NR4A3, NSRP1, NTF4, NTRK1, OCRL, OR11L1, PAK3, PARP14, PDE2A, PDPK1, PDX1, PEA15, PFN4, PI4KA, PICK1, PIM1, PLXNA3, POLR3D, POMGNT1, POU3F4, PPP2CB, PPP3R2, PRAMEF8, PRC1, PRKAA2, PRTFDC1, PSPH, PTGER4, PTGS2, PTPA, RAB5B, RAPGEF2, RASSF2, RBP1, RBP3, RGMA, RING1, RNF220, RPS29, RYR2, S100A9, SAGE1, SART3, SELENOP, SETD6, SETMAR, SLA2, SLAMF1, SLC12A2, SLC25A12, SLC48A1, SLC4A7, SLC9A3, SLC9D1, SLCO1C1, SLF2, SMAD7, SMDT1, SNAI2, SOCS5, SOX9, SPAST, SPDYE8, SPNS1, SRBD1, SRR, SSH2, SSTR4, STC1, STRADB, SUCNR1, SUFU, TACR1, TACR3, TACSTD2, TAOK2, TFAP2B, TFR2, TGFB1, THPO, TIMM50, TKT, TMEM33, TNFAIP6, TRIM24, TRIM27, TRIM52, TRIM56, TRIM63, TSLP, TSPO, TUBA4A, TUSC3, TUT1, TWF1, UBE2D3, UBL4A, UGGT2, VAMP7, VBP1, VSIG1, VTN, WDR73, WNT1, WNT2B, WNT7A, YARS1, ZFY, ZNF821

Column: mmc5.xlsx-h_all_v2022_1_Hs_symbols-Unnamed_738
Genes (217): ABCC8, ABRAXAS1, ACACB, ACP4, AGBL4, AHCYL1, AKAP7, APPL2, ARF5, ARRB1, ARVCF, ASTL, ATF7IP, ATP2B4, ATP5F1A, ATP7B, B2M, B4GALT5, BAG6, BAP1, BBS7, BCL10, BMP5, BRINP2, C5AR1, CAMK2D, CAMK2N1, CCHCR1, CCL11, CCL21, CCL3L3, CCL7, CCN6, CD164, CDH2, CDK10, CDKL4, CEP57, CGNL1, CHD8, CNIH3, CSAD, DENND4C, DLL4, DOC2A, DPM1, EIF2AK2, EIF4A3, ELP3, EPC1, EXOC4, FANCC, FDX2, FNIP2, FOSL1, FXYD6, GLRA3, GOLGA7B, GOLGA8O, HDAC3, HKDC1, HOXD8, IFNGR1, IL1B, INAVA, INHA, INS, IP6K1, ITGA6, ITGAL, ITSN2, JAK2, JMJD4, JUP, KCND3, KDM4A, KDR, KLRC2, KPNA1, KRTAP3-2, LEP, LGALS9, LHB, LHX5, LIPM, LRP6, LRP8, LTF, MADD, MAFA, MAGEA2, MAP2K4, MAP3K5, MARCKSL1, MARCO, MCUB, MGME1, MKNK1, MKS1, MLH1, MNAT1, MOAP1, MOSPD1, MT-ND2, MT1A, MTM1, MTMR2, MTRES1, MTX1, MYO9A, MYOC, N4BP1, NCK2, NEFH, NKX3-1, NKX6-1, NMB, NPY, NSUN4, NT5M, NTRK1, NTRK2, OR2L8, OR56B1, OTUD5, P4HTM, PAF1, PCNA, PDX1, PDYN, PHAX, PIK3CG, PIMREG, PKD2, PKIA, PKMYT1, PLA2G10, PLA2G4C, PNPLA8, POU2F2, PPM1D, PPP1R12A, PPP2R5B, PRAMEF17, PRIM1, PRKAA2, PRKCZ, PTAFR, PTPA, PYY, RAB6A, RBP4, RFPL4A, RIF1, RNF146, RNF2, RRBP1, RTN4RL2, RYR3, S100A10, S100A6, SCIN, SDHA, SERPINH1, SFPQ, SFRP1, SKP1, SLC12A3, SLC24A1, SLC25A53, SLC26A5, SLC4A8, SLC7A1, SLC9A5, SMARCA2, SPTA1, SRCIN1, SSTR5, ST14, STK3, TACR1, TAOK1, TBX3, TBXA2R, TECTB, TFPI, TFRC, TGFB1I1, THOP1, TIMP1, TLL2, TMEM63B, TMEM67, TNIP3, TNP1, TRAPPC2, TTBK1, TUBA3C, TXN, TYROBP, UBE2I, UBL4A, UBXN1, UGT2B28, UIMC1, USP46, VCP, WFS1, WNT3, WNT7A, XCL1, XCL2, YWHAE, ZC3H12A, ZNF280C, ZNF35, ZNF407

Column: mmc5.xlsx-h_all_v2022_1_Hs_symbols-Unnamed_739
Genes (214): ABCG5, ACVRL1, ADAMTSL2, AKAP5, ALPK1, ALS2, ANOS1, AOPEP, APP, ARG1, ARID4B, ARL8B, ASCC2, ATP13A5, ATP6V1G1, AURKA, AUTS2, BAK1, BARHL2, BCL2, BID, C3AR1, C6, CAMK2G, CARD11, CATIP, CAV1, CCL13, CCL19, CCL4, CDHR5, CDK1, CEACAM6, CHD7, CHPT1, COG3, COL18A1, CTNNBIP1, CX3CL1, CYP26C1, DCAF5, DGCR8, DHX38, DNAJC3, DTD1, DYSF, EEPD1, ERCC6L2, EZR, FERMT1, FOXA3, FZD5, GHRL, GOLGA8H, GOLPH3, GPRC5D, H2BC12, HEPH, HERC1, HNF1A, HOXD9, HPCA, HYAL2, IFNB1, IFNGR2, IL1RAP, IL6, INHBA, INSM1, IRF1, ITGA6, ITGAM, KARS1, KAT2B, KDM2B, KDM4D, KHSRP, KIF2A, KIT, KPNA2, KRT18, LAMA5, LAP3, LEPR, LGALS9C, LHCGR, LHX8, LIMK2, LRP2, LRRC7, LTA, LYN, LZTFL1, MAP1LC3A, MAP3K7, MAPK12, MAPT, MEN1, MOS, MRAP, MRE11, MT-ND3, MT1M, MX1, MYO9B, NAP1L1, NAT10, NCF2, NDUFAF2, NEFL, NGLY1, NKX1-2, NKX6-1, NODAL, NOTCH2, NTRK2, NTRK3, OBSCN, OR2AK2, OR8G3, OSBP, OTULINL, PAK3, PARP1, PDCD1LG2, PDE4A, PFKM, PHF10, PIGV, PIK3R1, PINK1, PKP1, POU3F1, POU4F1, PPEF2, PPFIA1, PPP2CA, PPP2R3A, PPP2R5A, PRAMEF1, PRR7, PSG9, PTCH1, RAB13, RASIP1, RCC2, RDH5, REG3A, RIPOR1, RNASET2, RNF4, RTN1, RUVBL1, S100A10, SAA1, SAV1, SCGB1A1, SCN1B, SCYL2, SDHB, SEMA4C, SERPINB7, SET, SFRP1, SFRP2, SHARPIN, SKIC2, SLC11A1, SLC12A4, SLC37A1, SLC38A4, SLC6A4, SLC8B1, SMAD2, SMARCA4, SPDYE6, SPTAN1, SPTBN5, SRPX, SRRD, ST18, STK4, SUPT20H, SYK, TAOK2, TCAP, TFRC, TGFB1, TGFB2, TIMP2, TM4SF4, TMEM259, TNFAIP1, TNFRSF14, TNIP2, TNP2, TPTE, TRIM72, TSPO, TUBB2A, UNC119, UPF3B, VPS35, VSIR, WASL, WDR74, WNT3A, WNT5A, WNT7B, ZC3H12A, ZDBF2, ZDHHC9, ZFP36L1, ZSCAN21

Column: mmc5.xlsx-h_all_v2022_1_Hs_symbols-Unnamed_740
Genes (217): ABCG8, ACACA, ADAMTS9, AGRN, ALDH1A2, ALX4, ANKRD33, ANO1, ARF6, ATAD3A, ATF4, ATP5MF, AURKA, BAAT, BECN1, BFSP1, BMP7, BMS1, BSX, CAMLG, CCAR2, CCDC40, CCDC61, CCDC9B, CCL11, CCL21, CCL24, CCL4L2, CD276, CD28, CDK10, CHFR, CLIC6, CLIP2, COLQ, CRYZL1, CTIF, CX3CL1, CXCL8, DALRD3, DBNDD1, DERL3, DND1, DPM2, DUOX1, EIF2AK4, EIF4A3, EIF4EBP3, ELMOD1, EMILIN2, FASLG, FBXW7, FYTTD1, FZR1, GAS7, GOLGA7, H2BC5, HBA1, HERPUD1, HMGA2, HNF1B, HOXD10, HPD, IFNK, INHBB, INO80, INPP5K, INSR, INSYN1, IPO5, IQSEC3, IRF1, IRF3, IRGC, ITGAV, ITPKC, JCHAIN, KANSL3, KCNF1, KIFC2, KIT, KLF5, KRAS, LAMB1, LETM1, LHX1, LIF, LLGL1, LTK, LYN, MAGT1, MAIP1, MAP2K1, MAP3K7, MAPK1, MCCC2, MELK, MET, MFAP4, MFN1, MMP9, MREG, MSGN1, MT-ND4, MX2, MYO10, NBL1, NCF4, NDFIP1, NEUROD1, NEUROG3, NLGN2, NONO, NOTCH3, NPAS1, NPLOC4, NR1H2, NTRK3, OR2L3, OR6V1, OXCT1, PDE4B, PDIA6, PHB1, PIK3R2, PIWIL1, PKIB, PKP2, POU4F2, PPIA, PPP1R9B, PPP3CA, PPP4R4, PRAMEF2, PRIM2, PRKAR2B, PRKN, PRMT7, PTEN, PTPN1, RAB27A, RAB8B, RASIP1, RHAG, RIPK1, RIPK2, RLBP1, RNASE7, RNF5, ROR1, RPS21, RPS9, RRAGC, RSPH1, RTN2, RTP3, S100B, SBF1, SCUBE1, SDCBP, SETD7, SETMAR, SFRP2, SFRP4, SHARPIN, SHLD2, SKP1, SKP2, SLC12A1, SLC13A1, SLC30A1, SLC4A8, SLIT2, SMAD3, SMARCB1, SMOX, SNX16, SPTB, SRGAP2C, STAT1, STX5, SYVN1, TAP2, TGFB1, TGFB2, TGFB3, THY1, TIMP3, TMEM100, TNFAIP3, TNFAIP6, TNFSF11, TNFSF4, TOP2A, TRHR, TRIM5, TRPM3, TRPV6, TUBG1, TXNDC11, TYRO3, UPF3A, URI1, USO1, USP13, USP45, USP50, VCL, WDR45B, WNT10B, WNT4, XBP1, XPR1, ZACN, ZBTB16, ZNF692, ZNHIT6

Column: mmc5.xlsx-h_all_v2022_1_Hs_symbols-Unnamed_741
Genes (211): ACKR3, ACVR1B, ACYP2, ADAM9, ANKRD27, APLN, APOBEC3G, AQP1, ARF6, ARK2C, ARRB2, ASIC4, ATL1, ATP2B3, ATP6V0E1, ATP6V1G2, BICD1, BMAL1, BMP2K, BMP4, BTK, C3AR1, CAMK2N2, CAMKMT, CAV1, CCL24, CCL5, CCNJ, CCR2, CCS, CDC25C, CDK11A, CDK11B, CDK5RAP2, CHP2, CNOT2, CSRP3, CXCL12, DARS2, DPH7, EIF3A, ELOVL5, EXOSC4, FADD, FAM111B, FIGLA, FLAD1, FLYWCH1, FREM2, FXR1, GALP, GRIP2, HOXD11, HPGD, IFT57, IL4, INHBC, IRF1, IRF2, IRF5, IRGM, ITGAX, KCNG1, KCNH2, KCNK10, KLRC2, LAMC1, LARGE1, LARP6, LAS1L, LGALS2, LHX2, LIMS1, LONP2, LRRC8E, LUC7L, LZTR1, MAPK3, MAS1, MBD5, MCOLN3, MED29, METTL3, MFGE8, MFNG, MGARP, MMP14, MMP23B, MRPL50, MT-ND4L, MYBPC1, MYO18A, MZT1, NAA20, NABP2, NAIP, NAV3, NCAM1, NDFIP1, NDUFA1, NEDD9, NF1, NOD2, NOS3, NOVA2, NPAS2, NR2C2, NRTN, NSMCE4A, OR2A12, OR2M2, P2RX1, PAPPA2, PAWR, PDXP, PENK, PHKG2, PICALM, PIK3R6, PINK1, PIP4K2A, PLAU, PLEKHA8, PLPP3, PNPT1, POU3F2, POU4F3, PPP3CA, PRAMEF22, PRKAG1, PRKAR1A, PRKN, PROS1, PTPN11, PTPN2, RAB15, RAB24, RAB27B, RBFOX1, RHCE, RHOA, RNF128, RNF185, ROR1, RPH3AL, RSF1, SARS1, SART3, SCN1A, SCN1B, SCX, SDC2, SEMA6A, SERPINB3, SFPQ, SFRP5, SHANK3, SHISA6, SKOR1, SLAMF8, SLC12A2, SLC15A1, SLC1A1, SLC25A1, SLC2A10, SLC39A8, SLC4A10, SLC6A15, SLCO1C1, SLCO4C1, SMARCA2, SMARCC1, SNX9, SOCS2, SPTBN1, SRPX, SSNA1, STAT3, STK11, STYX, TBX1, TCF7L2, TGFB2, TGFB3, TGFBR1, TIMP4, TMBIM1, TNFSF14, TNR, TPP2, TPT1, TRA2B, TRIM62, TRIM67, TSHR, UCHL5, UCN, VAC14, VCP, VDR, WDR19, WEE1, WNT5A, WT1, YWHAE, ZC3H8, ZEB2, ZFP64, ZNF148, ZNF416, ZP3

Column: mmc5.xlsx-h_all_v2022_1_Hs_symbols-Unnamed_742
Genes (216): ABCG4, ACTBL2, AGBL5, AGGF1, AGRN, AKNA, ANO10, ASAP3, ATOH1, ATP5F1A, ATXN2, AURKC, AXL, BFSP2, BMP3, BMP5, BTK, BTN1A1, BYSL, C5AR1, CAPRIN1, CAPRIN2, CCDC61, CCDC88C, CCL19, CCL2, CCL7, CCNB1IP1, CD38, CDS2, CHST8, CLCA2, CNOT2, CNTN5, COA6, COASY, CPNE6, CPTP, CXCL12, CXCL6, CYP26B1, DDX46, DSCC1, DYNC1LI1, DYNLL1, ECSCR, EIF3B, EIF4ENIF1, FAM193B, FAR2, FBXL8, FMN1, FN3K, FXR1, FZD9, GALR2, GCM1, GPX3, H4C8, HGS, HIF3A, HOXD12, HPRT1, IKBKB, IL10, IL26, IL4R, ILDR2, IMMP2L, IMPACT, INS, IRF3, IRF7, ITGB1, KAT2B, KCNJ2, KCNJ8, KIF26B, KITLG, KMO, KRT18, KRT19, KRT2, LACRT, LAMC2, LAMTOR3, LGALS9, LMAN1, LYN, LZTR1, MAGI2, MAL, MAP10, MAPK8, MECP2, MELTF, MMP19, MMS19, MRPS18A, MT-ND5, MYBPC2, MYOZ2, NARS1, NAV1, NCK1, NDUFA2, NDUFB11, NECAP2, NFKBIA, NOTCH1, NOTO, NPRL3, NPSR1, NPTX1, NRF1, NT5C1B, OGT, ONECUT3, OR2A1, OR2T33, ORAI2, P2RX7, PAX2, PCBP2, PDE4C, PDLIM4, PER2, PFN1, PGM2, PIP4K2B, PKD2, PLAUR, PLSCR3, POFUT3, POU3F3, PPEF2, PPIB, PPP3CA, PPP3CB, PRAMEF15, PRKCB, PSPC1, PTGER4, PTPRC, PVALEF, RAB5C, RBPJ, RHD, RIOK2, RIPK2, RNF144A, ROBO1, ROR2, RPAIN, RPE65, RPS27A, RPS7, SANBR, SCN5A, SCO2, SCX, SEC13, SERPINB4, SERPINE2, SKP2, SLC12A3, SLC15A2, SLC30A10, SLC38A2, SMARCA4, SMARCC2, SNX9, SPHK2, SPRED3, SPTBN2, SPTBN4, STAT5B, SVBP, TAF1, TBC1D3, TBX2, TBX20, TCTN1, TGFB3, TGFBR2, TJP2, TLE4, TLK1, TMX2, TNFRSF18, TP53, TRAF1, TRIT1, TRPC1, TRPM2, TUBGCP6, TVP23A, TWF1, TXK, UBE2O, ULK1, USP8, USP9X, VAPB, VAV2, VDAC2, VEGFA, VPS35, WNT5B, XBP1, XPO1, YEATS4, ZCCHC8, ZIC1, ZNF446, ZP2
